Paper: PMC7684156
Source: Rummagene, which extracts columns of genes from supplementary tables. Genes are given as human symbols even where the study used another organism, and not in the table's order.

Column: 8867019.f2.docx-0-Unnamed_0
Caption: Table S1: the detailed information of selected mRNAs  Click here for additional data file
Genes (14): ATG101, ATG9B, ATIC, BCL2, BIRC5, HGS, IFNG, PEA15, SPNS1, TMEM74, TP63, ULK2, WDFY3, WIPI1
